Paper: PMC12524965
Source: Rummagene, which extracts columns of genes from supplementary tables. Genes are given as human symbols even where the study used another organism, and not in the table's order.

Column: ijms-26-09466.nxml-Table_A2-Variant_Gene
Genes (42): KMT2C ARID1B MYC CDKN2B FGFR4 MDM4 ALK ARID1A PDGFRA CREBBP NRAS CDK4 ATRX PDE6G TP53 FGFR1 MAP2K1 HRAS ERBB2 SMARCA4 CDKN2A IDH1 LIN28B BRAF PTCH1 PTPN11 KRAS ATM TENM3 CHEK2 CCND1 PIK3CA PTPRD TSC1 PHOX2B PTEN NF1 MAP3K13 CDK6 MYCN MAP2K2 MDM2

Column: ijms-26-09466.nxml-Table_1-Variant_Gene
Genes (8): ALK NF1 TP53 NRAS SMARCA4 PTPN11 KRAS CREBBP
